Source: Rummagene, which extracts columns of genes from supplementary tables. Genes are given as human symbols even where the study used another organism, and not in the table's order.

Genes (41): IRX1, OLFM3, MYO3B, PRMT6, KCNV1, OR2A14, PEX26, YEATS4, AKR1E2, SRSF4, CLYBL, DIO2, PCED1B, ST8SIA4, CAMK2D, EED, PSMG1, HSP90B1, RPS6KA2, PTPRE, SNX16, RBM15, SLC45A1, HS3ST5, HHIPL2, JRKL, ITGB8, ATP8A2, OTX2, CCDC68, CSMD1, PCDH9, ERCC4, MESP2, AP1B1, CENPC, GPC6, KAZN, AFF3, LDB2, USP25
Column: main.nxml-TABLE_1-Closest_gene2

Genes (6): TREM2, NYAP1, APOE, APH1B, BIN1, CASZ1
Column: mmc1.pdf-4-Unnamed_5

Genes (5): CCDC68, USP25, PSMG1, AP1B1, PEX26
Column: mmc1.pdf-19-ERCC4

Paper: PMC12423404
